Gene lists read by software from the paper's tables and supplementary files (Rummagene). Names were converted to human gene symbols, whatever the organism studied; row order is not kept.

Genes (849): SAAL1 MIF4GD LRFN2 PACSIN2 MAP4K1 KCTD21 NEK6 MAN2B2 NOC4L HSPA1B LIMD2 STARD10 PSTPIP2 SLC4A8 AFF4 GYS1 PDS5A ISOC1 ARHGEF18 NME7 CEBPA MYRF DENND4B CHPF2 SEMA6A ANKRD34B LRSAM1 WDR41 MCM8 EIF6 GSTO1 UPK3B HEG1 SLC2A3 XRCC3 MEPCE KATNBL1 CAV2 EBAG9 PDSS2 PIGS FNIP2 RINL SPAG9 LRRC70 MAPK3 SHARPIN ASTN2 CFAP95 BCL2L13 GIT2 CYBA BCAT2 DOCK7 PTPRO RPL17 NACC2 UCKL1 IBA57 SCFD1 SPDL1 SLC15A4 INIP SLC35B4 FOXO1 ANKRD13C TANK UBE2F PPIE GMNN UTP23 SLC24A4 ZNF654 LAMTOR1 NUP43 LIN7C UVRAG UBA52 PCMT1 HSD17B13 PNLDC1 AGAP9 BLK ZMYM1 SLC23A3 ZCWPW1 KPNA1 MYBL1 MT1F IK GPSM2 SMYD3 MEX3C CD302 CBX1 METAP1 GUF1 COL6A1 PBX3 ZBTB49 FN3K KLF13 ERAL1 RGP1 XRN2 MGME1 CYP51A1 CTU2 ACVRL1 ZMYM6 BRD2 INSIG2 SIMC1 DYNLT1 SLC17A9 EIF2AK1 GPATCH4 PIM3 COG6 GALNS C16orf54 AIM2 OSBPL1A FBXO28 NOC3L MBTPS1 METRN USP49 GINM1 SSTR3 APBB2 SPIDR STK38 TM9SF4 HAT1 RETSAT MT1E C12orf57 SUPT3H TGM2 FBXL4 ELP5 PATJ MCOLN3 FCGRT CCDC92 CDKN2AIP COLGALT1 ARHGAP33 FBXO3 MLYCD CCDC127 PARM1 TMEM80 LYAR NAA60 AMDHD1 MFN2 PDK1 MRPL55 KRT222 NLRP2 LYNX1 SHISAL2A UROS DELE1 TYMP IRX3 ZNF248 ZNG1A PLA2G4B NTN5 FAAP24 NIBAN2 ARAP2 EPM2AIP1 HBQ1 PLEKHA2 SIGLEC10 KAZN TUBGCP3 SOCS6 CEP192 GBA2 EREG TGDS RNF216 IQCB1 CERK SLC67A1 IDI1 OXSR1 PLOD1 ASL B4GALNT4 FLT4 RFC4 ZNF804A VPS26B PPP4R1 RBMXL1 WDR55 LARGE2 PMP22 HMGN3 ZNF493 ACTN4 PTOV1 UBR7 INPP5D B4GALT3 SMAGP RAB5IF UQCC2 GTF3A OBSCN EPHA1 VPS36 NPRL3 UBAC1 GPRC5C TRADD KIDINS220 PSMB8 ALDH3A2 PICALM SIPA1L2 UCP2 DEGS1 RAPGEF6 USP12 PSMA4 VRK3 SPON2 ABTB2 TMEM216 ASAH1 TM7SF3 TUB ANKRD9 FECH B3GNT5 SNX5 SDK2 IGLL5 YJU2 PZP VENTX IRAK3 HTR6 FGD4 PGM2L1 WSB1 LHFPL2 TRMO TTC19 TAF1B NDRG3 RAB20 PHRF1 POLR1G DVL3 ANKRD6 CCDC157 ADK SLC35C1 HSP90AA1 CKM IFIT1B DCAF16 DNAI3 NHERF1 ANKRD50 ENTPD4 ZKSCAN1 TOGARAM2 NAXD CDKL1 RPL28 FIRRM RSRP1 SLC27A5 STAM RMND1 LRCOL1 HNMT DOCK9 PSMG1 EP400 GASK1B UBA7 SERINC2 ZCRB1 RNF125 FHIP1B CORO6 TAGLN XKR6 SON ENPP2 SYTL1 RUNDC1 SDF4 TAF1C OSTF1 FCRL3 ROBO1 ENG THUMPD2 AGAP1 THAP6 DCPH1 EVA1B CCSER2 IVD HOXC4 NDST1 SIRT3 ADD1 RIN3 ANKMY1 PPP2R1A TSHZ3 VAMP2 ZNF669 KLRD1 PPARG DNAJC8 KCNK17 ZDHHC6 NUDT6 ATP7B CD14 INO80E MSRB2 ARHGAP11A FBXO15 C1QL3 MTRF1L YDJC MTOR C19orf44 VAC14 SPDYE1 RRAGD COPS3 RAB14 TEKTIP1 C19orf12 HEY1 GALK2 CPEB2 TACC3 CDC23 TDRD9 SLC2A11 TSEN15 PRPF31 WDR4 ALDH1B1 FAM3D CCND1 CHP1 KCNH3 EPM2A CD1A SENP6 INPP1 UBE2Z HAPLN3 ZNF721 RUNX2 ACY3 C11orf21 NUMB ACSM1 ZNF181 MEGF9 KCNC3 LMF2 CCDC167 TFG RPL13 TDRKH CHCHD7 KCNB1 MAPK9 BACE2 GTF2F2 HADH CYTH1 OXER1 RALGPS1 ZNF223 CISD2 CASP5 CALCRL TRIM22 IL18 PRDX1 HES6 SMAD4 ATP5MC1 AGAP3 CTSH NDRG4 CRK NSFL1C REEP4 ADISSP SAP18 PHF19 EIF4E3 C15orf40 TRIM4 PRSS53 PYHIN1 EIF3K CLEC4G IGFBP7 LRRC27 STOX1 TRPC6 PCSK6 TSPAN15 NEDD4 CLEC1A NBEAL2 USP46 A2M PCGF3 MAP3K2 FAM151B STYK1 LYRM9 ITLN1 TMEM185B L3HYPDH SHLD2 YPEL1 SEC14L3 CMIP KRT79 TMEM230 NCOA2 MDM2 MPHOSPH6 DDX17 PTK2 ACOT2 SLC60A1 NINJ1 SFMBT2 SMARCD3 IL10 TADA2A EPB41L2 NLRC5 HSDL1 EFNA1 NRG1 POLR1F HPS3 SECISBP2L TBC1D22A DYNLT5 TTC24 IFI16 ADTRP GCDH F2R GPR180 KYAT3 PRC1 MICU3 HACD3 DDB2 ABHD14B ZXDC CMKLR1 MINK1 TNPO3 PPP1R17 UBE2K TNK2 HLA-DRB5 LONRF1 CD1B ABHD12 HBM HIGD2A PLXNA2 RHOU SUCLA2 THBS1 FAM167A ATL1 CRAT RNASEH2B CHMP3 AUP1 ATP8B4 STEAP1B ADA LITAF CTC1 LYPD2 NLRC4 GRK4 WDPCP RPS6KA1 FBLN7 PRUNE2 KRTCAP3 CCDC7 RNF24 NDUFA3 ECI2 MEAF6 ZNF24 M6PR NPLOC4 TAS2R20 SLC22A17 MGAT1 ADCK2 PSMA6 SYMPK CAPN10 SETBP1 CLN6 QRICH1 COPRS CD5 OCEL1 TMEM63C PLA2G7 RASA3 CCDC163 SP110 KIAA2013 CDK5RAP3 RABEPK U2AF2 TFF3 YPEL3 SPAG17 TRPC4AP PCCA CAMSAP1 VSIG2 ALCAM XRRA1 SPIRE2 SLC16A6 KAT2B PRDM5 ANAPC15 SARS2 TSHZ2 WDR35 ELOVL4 ZNF480 TEX101 HSD17B11 PIM1 TUBE1 AP2M1 MIIP SLC25A45 ZNF268 RUVBL2 PYROXD1 NBPF1 CREB5 ACVR1B AZI2 SCARB1 TPCN2 IDH2 TTC5 CD300C SYCE1L MRPL39 SRRD NLRP6 MAPK14 LMAN1 NEDD1 FAM222B ELP1 CLMB SFXN3 CLEC18A SAXO2 CDK5R1 LRRC8D TCN1 ST3GAL6 PDE6D CHST15 COX6B1 JMJD4 S100A10 VAPA KDM4C ZNF607 WAC CLASP1 TOMM40L QRSL1 CLEC2B STXBP2 NT5M GNPAT METTL26 TUBB4A PLB1 TRIM5 EXTL2 CCR4 NUFIP2 SIRT5 PPT1 FRMD3 SLBP SLAMF7 SH3GLB2 ACBD3 COL11A2 COX4I1 PLEKHH2 MED23 MROH6 TMEM171 MACF1 SLC46A2 ZAP70 SCO1 SNRNP48 ETV6 APOL3 UBE2L3 TRIM66 ADAMTS13 DFFA P2RX1 WDFY4 DNAAF5 ATP5PO TIGD6 CTBS RNF7 SIRAL2 SSH2 HLA-DMA C12orf43 S1PR4 ABCC6 COL10A1 HIVEP1 BCL9 USP6NL RNF39 LOXL2 XPC EIF4A3 MMP11 UBR1 VAT1 LILRA3 GATM CERKL UQCC1 SNTB2 ECH1 CTDNEP1 BAX CCDC146 LRRC8C ITGB2 LRRK2 ZNF565 HOXB2 FUT8 NOS1AP C19orf38 LYSMD1 PAAF1 SYTL3 TOP3B CARS2 C1orf115 SCGB3A1 TMEM68 CYB5R2 MTPAP DHRS7 RASGRP3 FMN1 KDM5B MARK4 AP4E1 LGSN MYO9A CTDP1 DOK2 GRAP2 NDUFS8 CTSD DAXX CNIH4 PKD2L1 TENM4 BORCS5 BICRAL FOS CTPS1 FSAF1 RBIS SLC35D1 USP13 SMN2 TMEM129 DENND1A FSTL3 METTL4 STAMBPL1 LRPPRC COQ9 C1orf226 DNAJB13 TEK PRMT5 URB1 RPN1 KATNAL1 EIF4EBP2 CYP4F3 PVALB CFAP97 STX16 TDRD7 ESPN RPS10 CASD1 MYCL CHPT1 NTSR1 RRP36 NOS2 SLC13A4 KAT6A GAB2 ELMO3 RASD1 CD40 ZFP30 CSE1L OSBPL3 RIC8A EXT2 AKR1C3 EXOC6 GTF3C3 KLHDC7B SRGN PTPA CST7 FCGR2C ANGEL2 TMEM273 KRT18 BEGAIN GPR27 ACD ACOT4 FHAD1 SLC5A3 CD52 LRRC56 RCCD1 PDZD8 DHX32 ARHGEF39 AATF NEFH FAM241A USP1 PSMD5 FCER1G NEXN GPR137B ITPR1 XYLB ALKBH1 SPTLC1 PELI1 GPR155 TMED1 RTL10 PFKM VPREB1 SUCLG2 SEMA3C RFTN1 CDC26 ACVR2B GPR42 ARFGAP3 RTN1 TRAPPC8 CCDC86 DMXL2 LIN54 CHMP6 HLA-DRB1 EEF1A1 FXYD2 DHX58 LDLRAP1 GNGT2 RNF4 SOX8 RNF126 IFI30 AP3M1 PXDC1 CEBPG KCNAB2 PAFAH1B2 ZNF431 POR POLR3B DNAJC3 NUP35 SLC25A11 CERS4 PIGP CTH FAIM TPST2 ZNF879 GSDME CABLES2 SELENOS CASP10 TC2N TMEM184B
Column: wjon-17-02-247-s002.xlsx-S2-Suppl_2_Two-sample_MR_analysis_of_blood_eQTLs_associated_with_LUAD_P_0_05

Paper: PMC12978397
